Gene lists read by software from the paper's tables and supplementary files (Rummagene). Names were converted to human gene symbols, whatever the organism studied; row order is not kept.

Genes (12): CCL20, CCL24, CCL28, CX3CL1, CXCL1, CXCL10, CXCL11, CXCL16, CXCL2, CXCL3, CXCL8, CXCR4
Column: DataSheet2.xlsx-Fig2B-Unnamed_1
Caption: Click here for additional data file

Genes (9): CCL20, CXCL1, CXCL10, CXCL11, CXCL2, CXCL5, CXCL8, IL17A, TNF
Column: DataSheet2.xlsx-Fig3B-Unnamed_15
Caption: Click here for additional data file

Paper: PMC8156408
